Source: Rummagene, which extracts columns of genes from supplementary tables. Genes are given as human symbols even where the study used another organism, and not in the table's order.

Genes (10): F5, F2, ATP5PF, F10, F7, F9, F8, F12, F3, F11
Column: biomimetics-09-00270.nxml-Table_2-Function; biomimetics-09-00270.nxml-Table_3-Function; biomimetics-09-00270.nxml-Table_4-Function; biomimetics-09-00270.nxml-Table_5-Function

Paper: PMC11117841
